Paper: PMC11832410
Gene lists read by software from the paper's tables and supplementary files (Rummagene). Names were converted to human gene symbols, whatever the organism studied; row order is not kept.

Column: 41388_2025_3287_MOESM1_ESM.pdf-14-YTHDF1
Genes (5): IGF2BP3, IGF2BP2, IGF2BP1, YTHDF2, YTHDF3
